Paper: PMC5075338
Gene lists read by software from the paper's tables and supplementary files (Rummagene). Names were converted to human gene symbols, whatever the organism studied; row order is not kept.

Column: 40064_2016_3524_MOESM1_ESM.xlsx-Sheet1-Unnamed_0
Genes (451): ABCA13, ACACA, ACOT9, ACSL3, ACTN2, ADAMTS18, ADAMTSL3, ADGRB3, ADGRL1, ADNP2, AFF3, AGPAT5, AMOT, ANK3, ANKRD12, ANKRD13C, ANKS1B, ANO6, APPBP2, AQP6, ARGLU1, ARHGAP26, ARHGAP35, ARHGEF9, ARID3B, ARID4B, ARL4A, ARPC5, ARPP19, ASH1L, ATP1B1, ATP2B4, ATP6V1A, ATPAF1, ATXN1, BBS10, BCL11B, BCLAF1, BCLAF3, BEND4, BMF, BRD10, BTBD3, BTRC, C1orf115, C2CD5, C4orf46, CACNA1C, CADM1, CADM2, CALM2, CAMK2A, CAMK2D, CAV2, CAVIN2, CBX4, CC2D2B, CCDC9B, CCNL2, CD109, CD47, CDC42, CDH2, CDK6, CFAP126, CFAP91, CGGBP1, CHD7, CHFR, CHMP4B, CHRNB1, CISD1, CIT, CLCC1, CLIP2, CLSTN2, CMTM6, CNOT6L, CNR1, COL11A1, COPS8, CORO1C, CPEB2, CPEB4, CPLX1, CPNE4, CPSF6, CRACR2A, CREBRF, CREBZF, CREG2, CRIM1, CTDSPL2, CUL4B, CYTH1, DCAF5, DCK, DDX3X, DHX15, DIP2B, DLX3, DLX6, DNAJB9, DNAJC6, DUSP3, DYRK1A, DZANK1, ELMOD1, EMSY, ENAH, ENDOD1, ENPP5, ENPP6, ERAP1, EXOC5, EXOC6, FAM117B, FAM216B, FAR1, FBXO38, FBXW10B, FCHSD2, FLRT2, FLRT3, FMN2, FMO2, FOS, FOXC1, FOXP1, FZD8, GABRB3, GAL3ST4, GAN, GCNT1, GCNT2, GET1, GID8, GJC1, GLCE, GLYR1, GPBP1L1, GPRASP2, GRIA4, GSE1, HMG20A, HMGA2, HMGB1, HMMR, HNRNPM, HNRNPUL2, HS2ST1, HSPA12A, IGF1, IGF1R, IGSF3, IL33R, ILF2, INPP5F, INSC, IPCEF1, IPO5, ITPR2, JADE1, JMJD1C, JPH1, KCMF1, KCNG1, KCNIP4, KDM2B, KDM5B, KDM7A, KHDRBS3, KIAA1549, KIF3B, KIF3C, KLF12, KPNA4, KRAS, KRT17, KRTAP24-1, L2HGDH, LARP7, LEF1, LPGAT1, LRATD2, LRFN5, LRP1B, LRRC4, LYPD6, MAB21L2, MAFB, MAK, MAML1, MAP2K4, MBNL1, MCMBP, MDFIC, MECOM, MEGF10, MEI1, MEIS1, METTL8, MGME1, MKLN1, MOCS2, MORF4L1, MORF4L2, MPRIP, MRAP2, MRO, MSL2, MYBL1, MYT1L, MZT1, NAT1, NAT2, NCAM1, NCK2, NCS1, NDFIP1, NFIA, NFYB, NLGN3, NLGN4Y, NMB, NOLC1, NOVA2, NPTX1, NR2F2, NRAS, NRCAM, NRG1, NSUN4, NUDT10, NUDT15, NUFIP2, NXPH1, OCIAD1, ONECUT2, OTUD4, OXNAD1, P3H4, PABIR1, PAIP2B, PAK2, PAPPA, PARD6B, PAX6, PCDH17, PCDH9, PCDHA1, PCDHA10, PCDHA11, PCDHA12, PCDHA13, PCDHA2, PCDHA3, PCDHA4, PCDHA5, PCDHA6, PCDHA7, PCDHA8, PCDHAC1, PCDHAC2, PCDHB3, PCGF2, PCLAF, PDE4D, PDGFRA, PDK4, PFKFB2, PGGT1B, PGR, PHC3, PHOX2B, PIK3C3, PIP4K2B, PIP5K1A, PIPOX, PLA2G1B, PLCB2, PLCL1, PLS3, PLXNA1, PMEPA1, POLQ, PPP2R2C, PPP4R3A, PPT1, PRELID1, PRKAA2, PRND, PROM1, PROS1, PRPH2, PRRG4, PRUNE2, PSMA8, PTAR1, PTCHD1, PTGER2, PTGR2, PTPN11, PUM2, PXT1, PYROXD1, QKI, QSOX2, RALGAPB, RAPGEF2, RASA1, RASAL2, RBM27, RBMS3, RELT, REPS2, RFX7, RGS20, RHBDF1, RHOBTB1, RHOH, RIMS2, RIOX1, RMI2, RND3, RNF138, RNF139, RNF44, RPGRIP1L, RPRD1A, RPRD1B, RTKN2, SAMD5, SCGB2A1, SCGB2A2, SCN9A, SELENOT, SEMA3D, SETDB1, SGIP1, SH2D1B, SH2D2A, SH2D4B, SH3BGRL2, SIRPA, SKIDA1, SLAIN1, SLC12A5, SLC25A12, SLC26A7, SLC2A4RG, SLC30A7, SLC38A1, SLC39A14, SLCO4C1, SLITRK4, SMAD2, SMAD4, SMARCAD1, SMC1B, SMG1, SMPDL3A, SNX10, SORBS1, SORCS3, SOS1, SOX4, SOX7, SP8, SPINK1, SPN, SRSF1, SRSF5, SRSF7, SSR1, SSR3, ST8SIA1, SUPT16H, SYNJ1, SYT14, TCHH, TENM1, TENT4B, TEX14, TEX261, TFB2M, THRB, THSD7B, THUMPD3, TIMP2, TLE1, TMCC1, TMEM106B, TMEM170B, TMEM245, TMEM65, TMX3, TNFRSF1B, TNPO2, TNRC6B, TNS1, TOMM34, TOMM70, TPRG1, TRAM2, TRAPPC6B, TRIM58, TRPC3, TRPS1, TSHZ3, TTC9, TXNDC15, U2SURP, UBE2G1, UBL3, USP14, USP7, VAMP7, VAPA, VPS37A, VPS41, WAPL, WDR44, WNK1, WSB1, WSCD2, XRCC2, XRN1, ZBED4, ZBTB10, ZBTB33, ZBTB7B, ZC3H12B, ZCCHC14, ZFP14, ZIC4, ZMYM6, ZNF10, ZNF217, ZNF292, ZNF329, ZNF398, ZNF470, ZNF516, ZNF536, ZNF546, ZNF609, ZNF654, ZNF770, ZNF831, ZNRF1
